Paper: PMC6689816
Source: Rummagene, which extracts columns of genes from supplementary tables. Genes are given as human symbols even where the study used another organism, and not in the table's order.

Column: v1.xml-TABLE_1-Chemokine
Genes (10): CCL1, CCL11, CCL17, CCL2, CCL20, CCL22, CCL3, CCL4, CCL5, CXCL9

Column: v1.xml-TABLE_1-CKR
Genes (6): CCR2, CCR4, CCR5, CCR6, CCR8, CXCR3
